Gene lists read by software from the paper's tables and supplementary files (Rummagene). Names were converted to human gene symbols, whatever the organism studied; row order is not kept.

Genes (1072): GSTP1 ACTG1 PHYH FN1 PSMD2 TMED2 HACL1 TBL2 ALS2 PTH2 MOCOS CBR4 ITCH AHSA1 IRF3 PRMT1 HYOU1 MAP2 ETNK2 MPC2 PPIB FMO3 SCRN3 UBA1 MASP1 NSUN2 PISD UBE2I GSTA4 PSMD5 KTN1 DHRS1 SEC13 FABP1 CCT6A FGL1 ERVMER34-1 TYRP1 ABCB4 TGM2 CALR XRCC6 KIF5B PGAM1 NOC2L RRM1 TMED5 GSTO1 PTK2B NME1 CSDE1 PKP2 COPS8 SMAD2 MYH10 CBS XDH JAK1 FAF2 CBX3 UFD1 PZP RAB10 SCLY CSRP3 AZGP1 ACTB RBMX RHEB SULT1C2 NAGS PIGK SELENOO SRR EEF1B2 LARP7 GSDMD ISG15 ABCD3 PRDX3 EMC4 CASP6 TXNRD1 CELF1 DRG1 G6PD NAA15 RBM14 GCSH ACBD3 SLC25A32 TTPA CNPY3 IFIH1 ACOT4 IDI1 FDPS HDAC1 SAR1B ATXN10 DERL2 TMX2 OSTC PDIA6 HMGB1 LARP4 MTA1 SULT1A1 TUT7 LIMS2 DHFR OLA1 TRAPPC14 LDHA CASP3 ACOX3 ACLY SCO2 PARP9 XYLB SGTA EEFSEC SYK AP2B1 RAB4A CBR1 ATG3 DCTN2 ANXA5 EMC10 EBP MOGS MCAT TMX1 ARF5 EGFR ALYREF MANF HOGA1 RCC1 MYH14 PSMD6 PURA PELO RTN3 CAND1 MATR3 RRAS GALM FKBP4 RBM15 UPF1 AGK VDAC1 PAK2 PECR AS3MT FXYD1 HPRT1 TLCD4 GLRX3 PSME2 STIM1 EHD3 PRDX2 COPS7A SF3A3 DUS3L NUB1 UBE2K ITIH2 PALS2 GSX1 PPM1L CSNK2B LMAN2 PRDX6 FABP2 ACSL1 GRB2 SPTBN1 AASS CYB5B TPT1 GBP2 SUOX ARPC3 A1CF LSS ASPH PHB2 CNN3 PROX1 COX6C ATE1 GALK1 COPS5 ADRM1 PPME1 GCAT EMC8 DCAF8 PXMP4 BTAF1 GAS2 LSM4 SDSL IGBP1 SCO1 UBE3A HBS1L HADHB GSTT2 ESYT2 EIF3H SLC25A16 HNRNPC SF3B1 MPI NUDT21 FLII CHD1 SC5D APOB MGLL CENPV LASP1 BRAP LGMN COPG2 SCFD1 COPE ARL1 DDAH1 RAB7A RAB1A COX5B UAP1 HIBCH PEX5 CERS2 DDX3X DBNL EMD LSR AP2A2 GSTZ1 JAGN1 DNPH1 EIF3C PRG4 DSC2 PEX3 PEPD TPP2 SCN2A DPP4 MTREX SAMM50 OAT GBP7 ITIH1 ARL6IP5 ABCE1 RSU1 XPO1 KHK PGM3 DHX9 PLPP3 PTPRD FLNA XRN2 PSMD3 LDLRAP1 U2AF2 SULT2A1 NAA50 STK38 RER1 SNX2 GSTM2 PAQR9 ADH1A ABCF3 EIF1 PTCD3 EIF2A GSTM3 DDX17 CSRP1 CALM1 MCCC1 BCAP31 NCLN KLKB1 ETHE1 AP3D1 STRAP HDHD5 TOP2B SNTB1 SMG7 MIF MAVS HSPA9 RAB18 MTPN REEP6 PEX16 RHOT1 SUPV3L1 PDIA4 CDC5L ACACA LACTB DPM1 TPM3 COMT ACSL3 MSRA CLYBL OGT IDH3A TTC38 HNRNPF DTD2 MTOR LMNB2 SRPRA CLIC1 MBP TRA2B RPN1 MYO1D LYN PIGR PDS5A PPP1CA ACSM5 DDX21 PRPF3 DHRS4 NIT2 SULT1B1 LEMD3 AIP RAB5C ETFA KMO GGCX PDCD6 HDGF OSBP OASL SART3 GALE SETD3 ERO1A NUP93 PDIA5 MYO1B SRP68 AP1G1 DDC RIDA ARF1 DHDH POLR2B UFL1 CSAD GLYR1 AADAT BPHL SRP54 DDX5 G3BP1 SFPQ GSTM4 BPNT1 PRODH2 ANXA6 HARS1 UPF2 ERP44 MTFP1 EMC2 GPD1L SRSF4 ETFB ACOX1 ACADM EEF1A1 RBBP4 GNL1 SLC44A1 NMI OARD1 RPN2 GSTT1 ARPC2 PPM1A EMC3 PKN2 PDXK ACAP2 LARP1 RTRAF FBXO3 RAB8A SDHA GLDC HACD3 RALB TOMM34 TPR TIMM13 ISOC1 CDS2 RRAS2 USO1 CLU IFIT1 GOSR1 CISD2 ACSF3 CORO7 FITM2 FMO2 ACOT8 NCKAP1 RBM39 VAPB PTER CDC37 ACAD8 API5 ACAT1 RHOA CDC42BPB PJA1 AP3M1 PTPRK EIF3A NPLOC4 RGN HSD17B10 NUDT7 SLC25A10 PTGR3 ITPR2 LMNA HMGCL BUB3 ECI1 NXF1 TAPT1 ZZEF1 SPAG1 STT3A ASGR1 VAMP3 BDH1 GNMT CSN3 MEMO1 PEX7 EIF3I TLN1 DHRS7 RRBP1 WDR91 CFB NAMPT STAT3 COPZ1 SBDS RMDN3 MMGT1 SUMO2 PSMG1 PCCA PPIG FLNB WDR1 GNE HIP1R CLIC4 NIT1 LETM1 TSFM EFHD2 TMEM120A ATP5ME ATP5MG CISD1 EIF3M PURB SACM1L CNDP2 OBSCN TGM1 ACBD5 CREG1 COPG1 RPL14 TBL1X CSN2 BAAT ACTN4 STIP1 BHMT RAB43 PARN GCN1 ACSL5 AKAP8 OXSR1 DDX1 HEXB SCRN2 PCBP1 SRSF3 SFXN2 PPIP5K2 PTGES2 AMFR RAB14 IAH1 MRS2 PHF5A MLEC MOB1B CAPZB DPM3 MYG1 ATOX1 RAB2A GFM1 PPP2R1A CNBP BRCC3 HGD SET CSTF3 ECH1 NFS1 RAC1 PHPT1 THOP1 SARAF CRK BAX HNRNPL UBXN4 ACSM3 NOP16 UQCRC2 PPP6R3 SSRP1 ACOT1 VWA8 MCCC2 FMC1 COPA UQCRC1 NOP56 ACSL4 ALG2 TBCB RACK1 ACTN1 SNW1 HAGH GPX4 RTCB PPIL2 BEX3 FUS UPB1 DHCR7 STAG2 GPAT4 TPMT OPLAH APEH SNX1 GRB7 YIPF5 PEBP1 C1QBP PGM1 CPT2 PDK2 RBM47 CSE1L ERO1B CUL1 PLBD2 BTD PHB1 FIS1 TJP2 ADH4 NSF DCTN1 EEF1G PSMD7 CD82 PLIN2 DKC1 ZNFX1 RBBP9 TECR HACD2 NEDD4 VPS36 CPT1A KLC4 EIF3B RRAGC APOA1 NACA ERH TIMM44 TMX3 TRAM1 UBE2N SRPRB SLC25A6 NFU1 ABCF1 NSDHL HMOX2 BCO2 NDRG2 PARK7 DNPEP RBP2 HINT2 DPYD HPD ERAP1 FAS HDHD3 PNPO FAHD1 ECI2 GFPT1 P4HB NPC1 VPS35 GLOD4 RAB6A MTA2 PON2 FKBP2 ARF4 COPB1 SLMAP UBE2M HEBP1 KYAT3 MYL6 NME3 GPHN MTX2 PMM2 MACF1 DDX6 EIF3L KIF1C GNAI2 UBR4 DHX36 CYCS SRSF1 BROX APEX1 GRHPR ABCA6 ALDOB GSTM1 COQ9 LDAH DDI2 KYNU AP1M1 PSMD8 AQP1 MTCH2 MAGT1 PARP1 MTX1 ACSS3 GNA11 NR3C1 PLEC DECR1 TIAL1 SPAG9 ABCB7 APOO DTX3L ELP4 HADHA AMACR CYB5A ERP29 EHD1 ANXA2 FABP5 TMED9 GANAB ACMSD ECPAS EPB41 AMBP USP9X CUL4A PRPS1 CDC42 GNAI3 NOMO1 GNPNAT1 PABPC1 QDPR PA2G4 ACSS2 DSG2 CEPT1 TXNRD2 PGK1 ANXA4 MOCS3 MUC4 DPYS NPM1 LMAN1 MYLK OS9 PTGR2 UGDH PRDX4 CALM3 COPS4 DECR2 SMC3 RTN4 TWF1 NUBP1 SRXN1 BAZ1B GSTA3 HM13 ALCAM FAAH H1-0 TPP1 YKT6 BLMH BIN1 ACACB ASPDH RAB1B CTH CISD3 NDRG1 AKT1 SCP2 COPS6 ELAVL1 TKFC SUPT6H PGM2 KCMF1 DDOST PSMD9 PCCB AGXT2 DMD PON1 LDHD STAT1 SYNC NUP50 CLPP IVD ADK COX5A RHOG SEC63 TUFM MECR KRT8 SHPK LIMA1 GPX1 RDH11 COPB2 PTBP1 GCKR PON3 MVP MIB1 GPAM DCPS SFXN1 STT3B RCC2 ABCF2 HNRNPU PCBP2 ATG7 MXD4 PDK1 SND1 RAB21 CDV3 TFAM ACADS FGGY RAN SQOR EIF3D SLC25A15 RAB9A NCEH1 CASP8 AIFM1 RAB5A SMC1A AP2M1 MFN2 PRDX1 DHX15 NHP2 SEC62 TACO1 HNRNPD MYADM SNF8 ACTC1 EEF2 PRPF19 HYKK FTO ATP5PF ARF3 UQCRQ PREB ACOT7 SDHB IPO7 SURF4 TAP2 VPS25 FMO1 CERT1 SPCS2 SCRIB PREP SRP14 MTDH GPD2 AHCY BLVRB RAB5B UFC1 HINT1 LMF2 EIF3G NQO2 KNG1 HSDL2 DRG2 MBL2 ALDH5A1 INMT PPIF BET1 CMBL TENT4B TMLHE OTC ACSM1 EPPK1 COQ6 MYO1C PSME1 PXMP2 LRP1 GBA1 FMO5 CUL2 PMPCB RDH16 CALU SGPL1 CUTA THRSP CNPY2 AACS UCHL3 SF3B3 COQ3 TKT ARCN1 NOP58 NUCB1 NOLC1 PSME3 LMNB1 GYS2 GCH1 IDE HUWE1 GOSR2 CGNL1 MRC1 ACADL MGST1 HNRNPK CD81 XPO7 SECISBP2 UQCR10 TAMM41 COASY TRNT1 RAP1B PPIA OPA1 ADPGK ATAD1 RGS11 CR1L PSMD1 WDR48 EIF3K ILK TNPO1 ZMPSTE24 CLDN1 TIMM50 PLCG1 GSTK1 COQ5 VDAC2 ST6GAL1 CRIP2 PDIA3 CTSA TOP1 PEMT ACY3 GLYAT INSR MYO1E GLRX5 FMO4 FGF1 TWNK ALDH2 AHSG NMT1 NRDC DAD1 ABCD2 CUL5 HNRNPM TRAP1 DLD CWF19L1 EFL1 CLPX TIMM9 UFM1 VSX2 SNX27 U2AF1 NME2 SNX9 SARDH PYGL NNMT ATP5PO CUL3 CAP1 SLC30A9 EMC7 TIMM23 MT-CO2 ACTA1 DPP3 CHDH GAMT CHD2 FKBP8 DDB1 ACOX2 TAOK3 MYO6 KPNB1 CPNE3 CPT1C ATP5PD PPID EEA1 THOC2 RIGI MTAP PSMF1 EIF3F CALM2 HMGB3 CHD4 UBXN1 GCDH MOB1A ALG5 PYGB TOMM22 VAPA NUDT5 ACAD9 APOH TTC36 CLCC1 DERA EIF3E DNM1L OTUB1 GGACT MTUS1 GNAS SMU1 GNL3 ADHFE1 NMRK1 ABHD6 MUL1 SLC10A1 ADH5 DDX42 FXR1 HAO1 SNX5 RAP1A TXNL1 ARF6 OPA3 GMPPB MYH9 G3BP2 SPCS1 ODR4 MSMO1 COQ8A UQCRB EEF1D PCID2 VDAC3 IMPA1 ALDOA ACSF2 IPO5 FTCD MARK2 MIPEP MESD CLPB
Column: 41586_2025_9987_MOESM3_ESM.xlsx-1b-Unnamed_32

Genes (1352): FN1 ANXA2 WAC RAP1A LPP NR3C1 CNN1 HMGB2 GFPT1 DDX3X LPIN3 ACADM HNRNPD CPSF1 DOCK1 RGS11 EMD MAVS UQCRC2 RAB5B TMLHE PRDX2 HSPB8 LAMA5 FLNB PPP2R1A MAGOHB PGM1 GSTM1 PSMD9 AP3M1 GSTZ1 EPN3 CRYL1 SRRT KALRN EPPK1 ABHD6 PDIA5 ITGAM ACTN4 HCLS1 MOB4 IVD IFI30 LYN ARPC3 SPAG7 RFC3 MICU2 TPR CDV3 GMPPB DPP7 NXF1 RBBP6 RAB8A PPIL2 NFU1 MUC4 TPP1 AGR2 KANK2 TRPC5 NQO2 GNB1 DCTN1 P4HB EIF3A TRIP12 IDE ACADL TRPM4 ARMC8 ARAF STAM GLTP AAMDC USP9X CSNK2B PPP6R3 DDX17 RIGI RBM15 G3BP2 PPM1G LSS RAB4A CUBN IPO7 FDPS FXR1 ACTN1 MLEC CHPT1 ADK CLINT1 GPD2 TRAM2 PLIN3 RAB18 KRTAP1-1 EHD2 GUCY2C HIP1R RNF20 ATAD1 UBE2M DGKD FABP2 RBPMS CAPG ARPC4 RIC8A MYL6 EIF3G STX12 TMX1 RBM4 EXOC1 PKP3 ACAP2 THOC2 GPA33 AMBP SNX6 LEMD3 PDE12 IRF8 UBE3C HSPB1 ACBD5 CNOT9 PARVA GSTM3 VDAC1 RAB3D SCO1 MARK2 ASPA SPHK2 ELOC CDHR5 PLPP3 GFM1 CASP8 PSME2 HINT1 STK3 TUFM SNX1 UBTF SF3A2 MTCH2 JAK1 DERL1 OXSR1 AKAP9 RAB14 CLRN3 PTK2B GNAI3 UBR4 PCNA SNX9 PGK1 AP2A1 CLIP1 TMC6 PSME3IP1 HDAC1 RTCB GIT1 ZZEF1 HADHA SMG7 FKBP8 JPH2 SLC25A6 TNS3 MIA2 ACOX3 COBL DERA FEN1 ABCD2 PDIA4 RAB3IL1 XDH VPS35 HM13 TFRC SMC3 SURF4 CSN2 TYRP1 FOXO3 ACY1 CUL2 XPO7 MANBA MYO1B RRAS SYNPO TECR CRACD GOSR1 ARFGEF2 SRSF3 SBDS MYADM ERG28 FABP1 IRAK4 WAPL TAP1 COPG1 SLC25A10 SGTA ADCY9 VDAC2 UPP1 TCF25 MTDH TKFC SRPRB KAT7 CRK STYK1 COX6C BPHL ITPR3 DDX18 LYAR LETM1 EIF3I ACOT9 ATP9A DNM1L PCBP2 MPI LACTB ATP5PF OTC OXA1L FAF2 IST1 ADA GPD1L CNN3 FHL1 DNPH1 SASH1 SUMO1 FAS PDPK1 NDRG1 ECI1 PA2G4 APOH COPZ1 TIMM10 SMC2 AACS NCEH1 NT5C NIT2 LENG8 EDC4 TPCN1 DHRS4 TTC1 FGD4 CSE1L TBCB SYNE2 OS9 MOV10 ERP44 VIPAS39 GLRX3 NFKB1 ABCD1 NFKB2 GSTP1 CANT1 RAB2A SETD7 UBE2K CYRIA CERS2 ZNFX1 SNW1 DAD1 ALG5 PGAM1 MESD INSR PI4KA PTBP3 MIF CTCF DMD EEF1D CTRB1 ACLY XPO1 MCM6 DPYD ROCK2 RBM39 MCU NASP TSR1 VIPR1 SETD3 VPS52 DCN MTUS1 HEPH CSPG4 TNPO1 ANXA5 ASNS HMGCL ABI1 PDK2 PMPCB PYGB RER1 ITCH TUT7 SF3B3 ALDOB GRB2 ATOX1 CALR STAT1 EGFR RAB8B SLC33A1 TIMM29 CYBC1 LMNA AP3B1 ARRB1 RRAGC HYCC2 GCC2 CHP2 USH1C ACBD3 PUM1 DHX36 CCAR2 EPS15 ASAH2 DDX6 KIF1B COPS7A DEK CLIC1 GNAO1 CLIC4 ERH TOMM22 SUSD2 VAPB ADPGK PRKRA MYH10 VPS28 SNX3 VAPA RAB35 MBOAT7 NCKAP1 TBCD RAP2C CUL3 CSN3 MYO1C SCPEP1 STK10 DCTN4 SFXN3 UBR3 PTBP1 PBRM1 DDX46 MOGS PAWR ABCG5 NLRP6 TPPP3 ITIH3 RAP1B DPP4 VPS4B ECI2 PTPRK SLU7 COMT TMX2 PLCD1 TBK1 SYK RFK ITIH4 EHD1 TJP2 ANK2 SPAG1 PLEC TMX3 COG2 MTX2 RHOT1 ACOX1 VTI1B COPS5 NME2 SNX17 EIF2A PLRG1 GNA11 ECPAS RAB9A MEP1A EFNB1 STK25 GABPA BROX SPAG9 ACAA1 NAMPT HMOX2 B3GALT4 LMF2 ATP5ME RAB5A MCCC2 PCID2 RHOA OAT ABCF1 PFDN1 HPRT1 CBX5 MCM3 ERMP1 CPT2 MYO1A ACOT8 COPG2 GIPC2 PON3 ANXA11 PTPRC NELFE SMAD2 STAM2 HMGB3 RBM3 WDR44 FITM2 PARP1 PPP1CA DHX9 NUMA1 VMP1 PANK3 PDCD4 FRK IPO5 PPIB CPNE3 EIF3H LSM4 LMNB2 KNG1 TES LTBP4 CBX3 RAN ACAT1 RHOC GMDS ABCF3 RBP2 SPECC1L IGBP1 RAB6A APOC3 EXOC5 EEF2 REG3G UBE2N EEF1G CKAP5 RRAS2 SEC62 DDX5 FETUB HSPA9 EIF3F PHPT1 FIS1 UBE4A UQCRB SPTBN1 CDC5L GCNT3 PTGR1 SLC44A1 HOOK1 HNRNPC TRIM28 LDHA LAMC1 RTRAF ALS2 SCP2 FNTB UBFD1 ATP6AP2 GBP2 GALE PLCB3 AMPD3 HELZ2 TLN1 DDB1 RCN2 SF3A1 HADHB IRF6 SNX5 MRC1 EIF3E SULT1B1 FAHD1 GPX3 NEDD4 TPT1 APEH PPM1A AIG1 GANAB UFL1 CERT1 CARF SNF8 CASP7 PPP1R12B CD2AP TAP2 RTN3 GMFB SF3B1 RTN4 KDSR DOCK5 ADH1A DIS3 ERP29 NID1 RHOG BPNT1 AGFG1 ADNP RAI14 RAB10 FCHO2 EEF1A1 IGF2R OPA1 TOMM34 ADD1 PPIA STT3A UBE3A VDAC3 SMTN TTC38 ACTB HGS ERBIN ATP5PD IL3RA DDC ACE2 PDS5A YIF1A GNL1 ABR ANGPT4 RBMS1 TMED4 NMI MKLN1 PECAM1 FNBP1 C6orf58 RPN2 SUMF1 TMED2 FMO4 THRB SDHB MAGT1 BCAT2 OSTF1 LMCD1 PKP1 CLIC5 CRIP2 FBLN5 DIP2B ITPR1 RBM47 ARF1 CDC23 SRC SET DPM1 UBA3 TGM2 KLF13 PARP4 GSTO1 PCSK5 GPX4 TIMM50 SRP54 TMTC3 EXOC7 GBP6 SRP68 ASCC3 VAT1 DBNL ACTG1 SYPL1 SGPL1 KLC1 FAM3C HNF4G SUN2 COPS8 BCAM SQOR TOMM40 RFC1 MYH11 HIBCH HSDL2 FUS LARP1 SART3 FKBP4 BLMH PDK3 STUB1 ZFR DUS3L LRP1 HDGF SUMO2 NUP93 TIMM44 NOMO1 UAP1 ANXA4 HEXB CTH ATP5PO CHD4 NUCB1 SNX2 APOO PLAC8 ACSL3 ATRX AP1M1 CUL4A MFGE8 GREM1 IFT20 LRBA MYZAP ATG3 DDHD2 EGR4 HNRNPK SARAF EMC2 PSMD4 TOP2B MACF1 ECH1 TXNRD1 TPM3 TAPBP ARCN1 TOP2A MYL9 CALM1 DLD PXK WDR82 BDH1 CD82 SOAT2 CFB MAP1B PIGS SLC44A4 CBR1 ACSF3 CSRP1 SSPN MGST3 DGAT1 CDHR2 NCLN CMBL GLYR1 PEX19 ERAP1 CNPY2 MTM1 ACSF2 MYO1E ANXA7 ADRM1 ST14 UGDH CCAR1 MCCC1 COX5B NME1 ZG16 ANXA1 SACM1L ODR4 LUC7L WBP4 MON1A SLC44A3 ASAP2 TBL1X SLMAP OSBP DTX3L HACD3 ALG9 AFAP1 RPN1 SUGP1 MTREX UHRF1 EPN1 PURB KHK PIN4 BCAP31 TRADD TIMM23 CAP2 GSTM2 OARD1 DHX15 PSMD2 EBP DSC2 RRM1 RHPN2 ACAD9 MCAT CD47 RCC2 SLC30A5 PGM5 LMOD1 GALK2 DCTN2 APEX1 PRMT1 NSDHL FTO PTPRF CCT6A HEXA MYO5B STIM1 RRBP1 NIT1 ILK RAB7A PLD1 GTF2I EXOC4 RAB5IF GSTK1 SBNO1 PSME1 TPP2 SUPT5H MCM7 AEBP1 LAMB1 BTNL2 FARP2 HNF4A KIF2A SLK ACAD8 MTX1 MSH2 DHFR CHKB AIP UQCRC1 BAX CWF19L1 CUL4B ERO1A A1CF DCPS GPAM SMU1 AP1G1 SVIL LBR LPIN2 AHCY STAT3 LAMA3 SSRP1 CALM2 EPCAM PMM2 IVNS1ABP TPM2 XRN2 SEC63 APOA2 MOB1B SYNC ALDOA POF1B PRELP TXNL1 HACD2 ARF3 CDK13 ABCE1 STK24 TPM1 SUPT6H CNNM4 ABCC3 U2AF1 CLCC1 PTPA TAOK3 ITIH1 PXDN KLC4 PRG2 NEK9 HNRNPM ACACA PPP1R3A CD38 ARFGEF1 ENPP3 CAND1 SLC25A15 EDEM3 MARK3 G6PD OGA NMT1 RALA HAGH TRAP1 LASP1 KDM1A NAA15 DRG2 HDAC3 TMOD1 RACK1 PLCG1 MCM5 PRPS1 PJA1 NCK2 COG7 NOSIP COG4 KLK1 MYO7B MANF VCL CAP1 TMEM120A CYRIB AHSG ADH5 CYB5B DHRS1 IRAG1 PCBP1 PAK2 EXOC6 OCLN ALCAM ILF3 CNOT1 AKAP8 EIF3L LAMA4 PLP2 PYGM OTUB1 GSDMD LMAN1 RPL14 POLR2B ELP4 TJP3 SMAP1 GGT1 GLOD5 IFIT1 CDC42BPB ABCD3 PGM3 NCBP1 MYOF PDPR KIF5B CNBP NOP56 MECP2 MTA2 PURA ALDH5A1 HNRNPU MUC13 ALDH2 MYO7A LAD1 HERC4 PKN2 AMACR VAX1 SRPRA ACSS2 RAC1 RMDN3 GNA13 RBM8A GTF2B PLBD1 PZP GAK SCIN AP1B1 CNDP2 SP1 VRK3 DNM2 MISP EFNB2 VAMP3 ELAVL1 ALDH18A1 HAT1 PDXK HYOU1 DRG1 CHID1 CUL1 MCM4 PPP5C COPB2 GLOD4 CLPB RBM5 TMX4 CAPZB ESYT2 GPAT3 PDIA6 MOCOS ITPK1 STX7 API5 CDC37 EFL1 HBS1L FBN1 AP2A2 PPID FEZ2 CASZ1 ELP2 SF3B5 WBP2 DSG2 UBA1 DLG1 PARK7 GSDME EIF3D HMGB1 MSTN PHB2 SUPV3L1 YIPF4 CRLS1 KRT8 VWA8 BUB3 ANK3 SDHA ABCG8 MTMR7 CENPV UCHL3 BTD ETFA PEPD WDR1 APOA4 KTN1 BCO2 SPCS2 SLC30A1 CKLF PHB1 ETNK1 MVP HNRNPL TRAPPC14 MYG1 PHF8 POMC TMC4 HHIP CMTR1 HUWE1 SERPINF2 MSRA NIPBL DCAF8 STIP1 ERVMER34-1 CSRP2 XAB2 ACSL1 UPF1 MTPN ACE UQCR10 DPEP1 HK2 RBM14 APOB AIFM1 MYOM1 QDPR CD81 AKTIP NACA PSMD1 SGCD CSDE1 PPT1 CASP1 EMC1 RAB1A ANXA6 UPF2 AP1M2 ASPH U2SURP TAPT1 INPP5D NSF H1-0 NOC2L ACOT7 DDX1 KRT7 YIPF5 STOM AQP1 DKC1 ISOC1 CALU RBM10 FBXO22 GSX1 FLII ETHE1 LGMN BEX3 SAP18 COPS4 ARF6 NUP50 CYCS HGSNAT DECR1 SNX4 STRN3 EEA1 SEC13 HACL2 SAR1B KEAP1 AP2B1 PPIP5K2 DOCK7 ANXA13 CRIP1 EXPH5 GCN1 HELZ XRN1 LMAN2 EIF3B GNE NDC1 SUN1 GPX1 SRRM1 BIN1 SF3A3 DNMT1 CARM1 PUF60 CTSA ALYREF MGST1 PSMD3 TEP1 STRAP SND1 PKP2 FLNC ARF4 NPM1 HNRNPF SLC43A2 IDH3A SFXN1 HKDC1 CNOT3 RBM17 TIMM13 CDS2 FBLN1 SCYL1 PALLD TPM4 PDCD11 MOB1A POSTN AP3D1 MYLK NUDT5 CUL5 MYO1D COPE CPT1A LDAH STT3B GSK3B CALM3 MYH14 HOOK2 MSMO1 ATE1 DDX21 VWF PDIA3 NT5C3A NOC3L OASL PSMD6 CHD2 PGM2 EIF1 PIMREG CELA1 RHOD TMEM259 CERS6 SPCS3 CELF1 JAGN1 HK1 LPAR1 CDIPT ISY1 EWSR1 PSME3 PABPC1 TRMT6 ABCF2 PIGR FUT8 GALK1 NUB1 MCAM FRMD8 DPP3 GOLM1 XIAP CLCA1 CDC42 GALM TOP1 DHCR7 FAAH SFPQ SLC35C1 LUM BTAF1 IAH1 GNAQ ASAH1 ACADS CHP1 GNAS TWF1 COPB1 ABCG2 EEF1B2 DDOST ANO10 ASPN CYB5A LMNB1 ATG4B AOC1 AOC3 LSR WDR48 CHDH SORBS3 GNAI2 MYH9 CAB39 PAFAH1B1 ARPC2 PRDX1 ANO9 TKT ANO6 FABP4 TRIOBP EIF3M COA3 MSH6 MYO6 CORO7 CDK1 COPS6 THOP1 EIF3C FHL2 PEBP1 SCFD1 ANXA3 ESRP1 DNPEP IFIH1 RBM4B EHMT1 ITIH2 PCCA BAZ1B COX5A CNP STK38 ABHD2 NAA50 CAV1 UBE4B APOA1 NAGK GLRX5 NRDC BUD31 LIMA1 RAB1B RPTOR EFHD2 PPP1R2 TCEA1 FMO5 SMC1A PPP1CB SRSF1 EHD4 ACSL5 CLU ABCB7 BIRC6 ROCK1 CCZ1 NOP58 MEP1B RAB5C TRAM1 USO1 PREB PCCB AP2M1 F11R PATJ GDPD1 OLA1 HSD17B10 LDB3 PTGR3 OGT PTPRA PHYH UQCRQ MUC2 KPNB1 PPP1R12A AAK1 SAMM50 COPA AS3MT FYCO1 RUFY3 SRSF4 MATR3 PARP9 PRDX6 EPS8 RALY
Column: 41586_2025_9987_MOESM3_ESM.xlsx-1b-Intestine

Genes (1241): HDGF MFGE8 ERH ARPC3 TPM1 PRG2 KRTAP1-1 CKAP4 SIN3A PRDX6 COPS6 AP3D1 VDAC2 TLN2 ADNP NAPSA ANO6 OSBP PDIA4 NCEH1 RAC1 GNAO1 EIF3I PARK7 PDCD4 LARP1 APEH CTCF HSPB1 CAV1 ECI2 GLOD4 RAI14 MCCC2 CNN1 SPNS1 KRT7 DHX9 G6PD ALYREF PON2 SPTBN1 HMCN1 NPM1 FABP4 DPP3 QKI EHD4 FMO3 PDS5B ATG7 CHD4 GNL3L ZNF22 CKAP5 ELP1 PPIC HM13 FLNA ZFP37 STIM2 HADHB AHSG HADHA SPCS2 RBM14 CISD2 MTCL2 HSPA9 MAPK8IP3 SLMAP DRG2 ABCF2 VAT1 RIGI MVP PLD1 CAP2 STRN CLIC4 MYO9A PLCB3 ETFA GNS CUL1 TXNL1 HYOU1 CNP NMT1 CD93 TOP1 LIMS2 MCCC1 CIRBP ABCC5 RALB CD36 GNA11 MYH10 MSI2 PIGR FUS FUBP1 PCCB BLMH DCPS UBR3 RTN2 GANC CHD2 PKP3 AFF4 CSN2 GSTP1 DOCK6 RBBP6 EXOC4 LIFR BUB3 PRDX4 PECAM1 GSTO1 EIF2A BCAP31 UBE2I TNNT2 SRRT FRMD8 RTRAF PEAK1 PPIG EIF3H IPO5 ACE EEF1D EDC4 TPR GET3 RBMX UCHL3 PTPRB TTC38 CLIC1 PLPP3 FMNL2 PURB RCN3 LAMA2 IPO9 PGM5 NUCB1 PKD2 RAB6A SYNE2 RRBP1 ACBD3 WDFY3 AP1B1 ANXA4 PHIP WDR47 TPP2 OPA1 MTPN LPP ADCY4 DUS3L COPB2 PDK2 ILF3 PYGL BAG5 SUGP1 PEBP1 PLBD2 PARP1 MLEC SPAG9 ROCK2 KLC4 TMED2 WFS1 ERG PPP1R12B TMOD1 DKC1 CNDP2 CD47 UBR1 PKP1 ARRB1 STAT3 ECPAS CSE1L RPL14 ABCC3 ACACA HK1 SPAG1 EPB41 ANXA2 SART3 PSMD2 MGST1 OXSR1 PTGIS AHSA1 ADCY6 NME2 PSME2 EIF3M PTH2 OSTC LMF2 DDX1 MAGI3 CNBP PDIA6 CAPZB UBE2N FLII ERVMER34-1 SELENOP INPP5D PTPRK ERMP1 PLP2 MCM3 PKN1 FBXO11 DDX18 PLCG1 SCP2 ASPH ZMYM2 FHL1 SFTPD NCK2 DDX6 ITCH EEF1A1 ATXN10 NFX1 PAFAH1B1 ITIH2 STIP1 MMP9 SNX5 STRN3 SERPINF2 LTN1 PDS5A TMED5 NEDD9 SPCS1 AQP1 PZP WWC2 MTA1 LRP1 DGUOK VRK1 SETD2 IDH3A EIF3D EPS15 NPC1 AP2A2 KNG1 SVIL CHPT1 AGO2 EIF3L GSTT1 EIF3C APOB TRA2A COPE PHF11 WDR11 NUMA1 SCFD1 HNRNPC EHD1 PJA1 MOV10 ITPR3 MYADM KDM3B NRAP BAX ABCA3 PRMT1 HMGB1 PTPA KLKB1 PABPC1 TMTC3 GRHPR ARF3 PTPRA SBNO1 ZNFX1 PPIB SNX14 PARP9 NUP93 LAMP1 ANXA3 KHSRP ESAM RPN2 ACSL3 PLRG1 HUWE1 HNRNPL EVA1B CBX3 YIPF5 SPON1 HARS1 AKT1 LIN7C RAP1B CSPG4 TPCN1 ARAP3 LIMS1 CHD8 CRKL TPT1 CFB NSDHL CRK PMPCB CUL5 DNMT1 TAP1 MYO9B PPP2R1A ECH1 ACADL PGM3 ESYT1 MYLK MYH1 NPNT COPB1 NAA15 PRDX3 SUPT5H LRP2 BIN1 PDIA3 VDAC1 TMCC3 EPN3 PAK2 MAP2 PON1 ADK TOMM34 NCBP1 NUDT5 SRRM2 IL33 CSRP3 NOMO1 COMT ARFGEF1 PLIN2 TWF1 PA2G4 GBP7 TRIP12 PLEK MRS2 ATG3 CPT1B ESYT2 NRP1 COPS7A PARD3 SETD7 ATP6V0A1 SAFB2 SNX9 NONO CAP1 WDR82 HACD3 ANXA11 PRPF18 PGAM2 DBNL TNPO1 ACTB DCAF8 PPP5C RBP2 DDX21 NIPBL CASQ2 ICAM1 FGD5 TIA1 GSTM2 PCID2 F13A1 PI4KA MARK2 SMG7 ABCB7 TRIM28 ARPC4 TKT ACAD9 HNRNPD UBE2K COPA DDX3X EPHB4 SDHB TACC2 EEA1 LPIN2 MCAM MAP4 PCBP1 COPG1 COPS5 TECR SUPT6H CD151 ANXA5 UGDH UPF1 EHD2 NUP62 SGPL1 SMTN U2AF1 SMAD2 CSRP2 ACSL5 PLIN4 SSRP1 MYH9 NF1 PTGES2 MAVS NEK9 POF1B ACOX1 FLNC DPM1 SMAP2 NIT2 PRDX2 UFL1 HCK RAB8A PTK2 GPM6B LDHA CAPG ACSF2 MOGS CYRIB NFKB1 TNNC1 GSTZ1 NEO1 UBE4A ACTN1 TGM2 COPG2 CLCC1 FLNB EFHC1 XRN1 PLTP KIT CASP8 NID1 OTUD4 GPD2 CRIP1 MYH8 ITIH1 TTC7B LBR ERP29 NEBL LASP1 DCTN2 VCL RAB8B DTX3L MYOM1 AAK1 U2SURP RRAS2 PGM1 SMC3 TSPAN2 MATR3 PLCB1 SLC25A6 OBSCN DDI2 NSD1 SORBS3 GFPT1 TWF2 EDNRB RYR2 DMXL1 JAGN1 EMD RAB7A HIP1 SDHA AHCTF1 SLC43A2 GLYR1 PALD1 NPR1 MINK1 WNK1 CLIP1 LMAN1 RAB35 RTKN2 DDX17 FHOD1 CDC40 TPM2 LAMA4 ROCK1 PYHIN1 TBCA ADCY9 VAMP3 INMT PUF60 VDAC3 PGS1 MYH4 MYO5B NXN HMGN2 CWC27 TPM4 GNL1 CUL3 XPO1 ANXA7 ZEB2 UQCRC1 LAMA5 PSMD1 MSH2 BCR AP1G1 SRC GSTA4 UBR2 MPRIP TIMP3 RBM39 GSX1 SLC44A3 UBR5 CMYA5 HNRNPM LAMC2 EEF1G SNX27 SLC33A1 LCN2 DECR1 UBA1 DIP2B MYO1D ELOA MTA2 DOCK2 PUM1 TAP2 DCTN1 GPAM FREM2 ALCAM SYPL1 BIN2 PLEC RAB21 PSMD8 GGCX MYG1 MOB1A ANXA6 TRAP1 STAM2 U2AF2 ERO1A SYNE1 JCAD PDXK BAZ1B AMPD3 CGNL1 TAOK3 HERC4 ACADM CALU S100G ARF6 DRG1 HAGH ANAPC5 SAE1 P4HB ELMO1 MTCH2 SURF4 OSTF1 CHP1 STRAP AP2B1 MYO1B KPNB1 TAPT1 CYB5A MED12 HEXB CBR1 NXF1 ZZEF1 ACLY MYH7 RHOG STX7 RPN1 CAND1 AEBP1 RCN2 VPS35 HNRNPK GNE PYGB HINT1 TOR3A SGTA SRP54 RER1 DYSF LAMB3 APOA2 HMGB2 PPIA CDC42BPB EPCAM CYCS PIN4 LRRK2 PTBP1 RHOA C6orf58 STAM CUL2 JAK1 OTUB1 MICU2 PUM2 CAB39 ABHD6 LIMD2 UQCRB RAB5B SNF8 TCEA1 ATOX1 LZTR1 F11R LMNB2 MIF MYO1A IGF2R PSMD5 HOOK3 GAB1 EPB42 CAMP BCAM MAL2 XPO7 SFXN3 MAGT1 FLOT2 EHMT1 RAN CHID1 GNA13 TMX2 MTREX PTPRF HID1 RAP1GDS1 EIF1 SEC13 SQOR GNAI3 FTO WDFY4 RREB1 GNAQ PMM2 TRA2B HNRNPU FMO2 ATP9A DHX36 PDE12 SRRM1 COBL UBAP2 RGS11 EMC8 SNW1 ERAP1 FCHO2 SPECC1L UBA3 PSMD3 ITIH3 RAB14 CCT6A TNS3 RPTOR PRRC1 ACAT1 KIF3A FGF1 FARP1 FADS3 HDAC1 PLOD1 MAGI1 XRN2 GNAS GRK5 MYL9 NCKAP1 RPAP3 GDPD1 UBE2M TIAL1 ARL6IP5 TMEM120A APOH DOCK9 MTAP COPZ1 ARCN1 STAG2 CDC5L TP53BP2 CERT1 PALM2AKAP2 DHRS1 FYCO1 ALDOA RAB6B EMC1 MECP2 LDHB H1-0 FKBP8 TMX1 TOP2B CBX5 API5 PRPF3 IPO7 BIRC6 DDAH2 TMX3 SYK LAMC1 GANAB EXOC5 ZFP62 UBL4A RAB5C KIAA1217 STAT1 FXR2 PACS1 DHRS7 GPX4 NUB1 CD9 ASAP2 COX6C AMD1 EFNB1 HSPB8 GSTA2 PPIL2 FAF2 PTPRS CSN3 KANK2 DCTN4 PSPC1 PHF8 PHAX WDR48 ELP2 CRIP2 HMOX2 SKP1 EFNB2 ADH1A ETNK1 PLCG2 SMC1A SNX6 NCF1 RBPMS HNRNPF RHOT1 MFSD1 WDR46 UBTF CELF2 PSMD4 TLN1 CLIC3 G3BP1 EFEMP1 BRAP SMAP1 TPM3 CARM1 PDE3A FLI1 RUFY1 NFKB2 LIMA1 REPS2 LYN NUFIP2 SEC62 TCF20 ALPK2 DNAI2 ARMC8 MPC2 MRC1 CDK13 CERS2 DSG2 CDS2 THOC2 BTAF1 ZFR DLD EGR4 NRDC LMNA ACOT7 PHF2 PTK7 IVD LMCD1 HCFC1 LAMB2 PCBP2 AP2A1 RACK1 CSTF1 SETD3 DAD1 XDH SP100 CDC37 LDB3 PIMREG QDPR MYO1E WDR1 STT3A CD81 CPSF1 AP1M1 TIMM13 HMGB3 LTBP1 AMPD2 CUTA SRPRB PABPN1 SYNC RIBC1 BMPR2 FBN1 DOCK1 UQCR10 MSTN GNPAT TFRC ARPC2 PARD3B BPNT1 PALLD PTPRM ITPR2 EPS8 USO1 SUN1 FLOT1 CLIC5 VWF STIM1 TJP2 SEC63 ITPR1 GPRC5A ERP44 SF3B3 POSTN RBM15 DTNA RRAS TUFM ASAH1 TAOK1 GSTK1 MYZAP CEPT1 EEF1B2 EIF3G BROX CDC42 UBR4 AHR DDOST DHX15 RAB18 CYB5B NDRG1 GNAI2 DHX29 STUB1 ITSN2 NEDD4 DOCK8 PLAT SF3A3 DHDH FDPS IDE RFC1 HIP1R DDX5 ABCA5 ACSL1 MYH7B SLC2A4RG GBP2 LRBA ADD1 RGCC SYNJ1 CDIPT OXR1 FERMT3 ACSS2 ANXA1 MYO10 AIP CALR CMTR1 RAB2A FKBP4 ABCB6 SSPN DEGS1 NPC2 KIF5B PHB2 STK4 KLC1 DMD EGFR PPP6R3 CLU NCK1 ACAP2 RALA HSDL2 PPID PSME1 AGFG1 SCRN3 OCLN LETM1 APOA1 LENG8 MYO1C FBLN1 CASP6 AHCY PHF12 FXR1 TXNRD1 ARF1 GSTM1 TYRP1 EEF2 HK2 TIMM23 SBDS EPN1 MSH6 DDX42 SND1 TMOD3 CSDE1 PKP2 OAT TRPV2 LPAR1 CHIA DOCK7 THOP1 HACD2 CD2AP EXOC2 PEF1 AGPS CAV2 TSG101 PSMF1 TEK GAK CNN2 PCCA ACTN4 PON3 SLC44A1 MOB1B RAB1B CNN3 CRYAB ADH5 LDLRAP1 PSMD6 FN1 PGK1 GRB2 RAB5A REEP5 GPX3 PKN2 CPT1A ELAVL1 TBL1X LAMA3 ATP5PO ABCE1 SOAT1 PARVB EWSR1 PTGR1 ABCF1 PARVA MYL6 RAB4B ABCD2 ARHGAP45 ADRM1 EIF3B FBLN5 ANXA8 KTN1 FMO1 FAS AGRN SBF1 MKLN1 ECI1 UTP20 APC CDC42BPG MYO6 PTPRC MYH6 KRT8 S1PR1 TBCB CYRIA SPNS2 MTOR ARF4 ELMO2 FSD1L RBMS1 HGSNAT C1orf116 ABCD3 ACTN2 MED23 RCC2 ACSL4 SCRN1 ALDH2 LUZP1 EVPL TANC1 NPLOC4 SF3B1 CLINT1 RTN4 PGM2 DDX46 USP9X STT3B PPP1R12A MTDH SNX25 NUP98 SACM1L CDH11 PYGM AQP5 PTPRJ CSRP1 CELF1 MUC4 DDB1 STOM SUMO2 PEPD UQCRC2 GCN1 APEX1 MACF1 MYH14 MBOAT7 SFPQ AGO1 PALMD PGAM1 UBE3A LSP1 KIF2A SRSF1 RTCB NR3C1 TPPP3 UFD1 FABP5 EP400 TES LMAN2 DOCK5 IFIT1 SRP68 ACOX3 MTMR6 AIFM1 DOCK4 NOP56 AMBP UBE3C LSS FETUB KIF1C SUN2 EIF3A ARFGEF2 RCC1 RAB1A NIPA1 ATAD1 DCAF7 PDE5A SLC44A2 CCAR1 ELP3 RBM47 PRDX1 TAPBP EPPK1 ANK3 AP2M1 RBMS2 RAP1A KDM2A P4HA1 WAPL LMNB1 SLK PARP3 APOA4 SYNPO NISCH RASA3 ADPRS LEMD3 BAG3 KIF1B CPNE3 TRAM1 KCMF1 ATRX DDAH1 AP1M2 SCN2A ACTG1 SNX17 ATE1 MYH11 NAMPT ANO10 SLC25A10 STK24 THRB ATP6V0C TXNIP PPP1CA ILK SCEL EFEMP2 DPP4 MYOF ZFX
Column: 41586_2025_9987_MOESM3_ESM.xlsx-1b-Lung

Genes (707): STOM EVPL LRRK2 SQOR BAZ1B FHOD1 ABCA5 ACTG1 DBNL AKAP5 ZEB2 ROCK2 KTN1 SRRM2 CALM3 STAT3 CHD4 PKD2 HDAC1 SSPN MYO1B SPNS2 PGK1 RUFY1 TSG101 ANK1 ACTB VPS35 MATR3 MYLK ACADS NT5C3A GPRASP1 GPRC5A DHX9 SLC44A3 LAMA5 ETFA ADCY9 U2SURP UQCRC2 TPCN1 HMGB1 CKLF ECI1 UBR4 WDR1 APEX1 PLD1 PARP1 UPK1B ARPC4 SOAT1 ROCK1 LAMA3 SNX9 STIP1 TPP2 ADH1A GSX1 KRTAP1-1 CDC5L SGPL1 ADH7 HSPA9 RAN TECR MSH2 CSRP1 SFXN3 DDX1 RHOG GPX3 CLIC5 RGS11 BTAF1 DLD MYH11 AP2M1 FAS PLPP3 EXOC4 AAK1 CNP ANXA4 PMM2 ECPAS PKP2 SEC63 RCC2 ARPC3 EHD4 FN1 DAG1 DDX21 SNX25 HK2 CALM2 MAPT ACSL1 RBMX SUN1 HADHA SMC3 HGSNAT KNG1 HARS1 CERT1 DOCK9 CYRIB CYRIA TPM4 NEDD4 CDC37 IAH1 MYO1C GSTP1 LAMA4 PTPA ANXA2 ESYT2 PLAC8 TMC4 ITPR1 HUWE1 HNRNPK MAL2 PZP CGNL1 SRSF3 CDIPT SMTN GBP2 RPN1 CLIC4 TMTC3 ABCB7 KRT7 CAND1 AMFR ASAH1 BCAM ZZEF1 TGM2 VAPB PDS5B ARHGAP45 RAP1B C6orf58 SPTBN1 ACAT1 TEK SAE1 RAB2A PPP1R12A HMGN2 OSTC EFNB2 RTRAF SLC30A1 DHRS7 VWF TANC1 SPAG9 NEK9 TOP1 UBE2N PDIA4 KPNB1 LYN LASP1 DDAH2 TXNL1 VDAC2 ARRB1 CNN2 NR3C1 STX7 LMNB2 CNN1 RRAS EPB41 MYH1 ZMPSTE24 ZFX CDC42 RAC1 MYH10 ARPC2 DAD1 COPB2 FHL1 OBSCN MYO9B ITPR2 HSPB8 TMX4 SMC1A MYOM1 HSPB1 MAP4 PSME2 ATRX ANXA3 NEBL ARMC8 ILF3 STT3A CDS2 ELP2 WFS1 ERMP1 ABCC3 KIF2A FMO2 DKC1 ARF4 DMD MYO5B LPP ACTN1 RAP1A PYGB DDX42 DNMT1 DCTN1 LDHA ABCB6 PRDX2 PRAF2 LAMB3 ATG3 DNPEP CALM1 ETFB RALA TOP2B SVIL FARP1 LETM1 CHD2 ZFP37 RIGI SPTA1 CPT1B HMCN1 LIMS1 PRELP MFSD1 TSPAN2 EEF1A1 MCCC1 LRP1 EHD2 NUMA1 YIPF5 REEP6 ATP9A ARF3 ANK3 TAPT1 USP9X NOP56 EIF3H GFPT1 MACF1 EFEMP1 PGAM1 PPIB TJP2 PRMT1 PLEK OSBP PDIA6 ACADM FLNB SYNC LAMB1 ELAVL1 STIM1 XPO1 AP2A1 PPIA PLIN4 TMEM120A TPM2 ADD1 RHOT1 UPF1 AQP1 FLNC LAMC1 TMCC3 BCAP31 PLCB3 EPB42 PLAT FLII MYZAP DERL1 CSE1L BIRC6 LEMD2 PGM2 SMG7 SDHB SORBS3 PARVA MYADM CD81 CSRP2 EIF3C SND1 IPO5 RHOC MBP MYH6 LDHB HINT1 PALD1 KIF1B NCBP1 TUFM AOC3 SCP2 HMOX2 TLN1 APC NRP1 RBM39 EHD1 CEPT1 ACOX3 FBLN1 MYG1 NPNT PDS5A DTNA ITM2B VAMP3 SCN2A DDX3X NUP85 ZNFX1 S1PR1 ABCA3 H1-0 ACE RBM14 NID1 LUM ANXA5 ATE1 LEMD3 SFXN1 IDH3A HNRNPU GNAI2 AP2A2 FBN1 SACM1L PRDX1 STIM2 VDAC3 CRIP2 TMX1 ACAP2 RYR2 LMNA HM13 MYL6 TAP2 SEC62 PSMD1 LPAR1 PGM1 MYH14 PEAK1 TRPV2 SFPQ ALDOA MYH7B NDRG1 U2AF1 DDX5 ZNF22 VAT1 IDE STK24 ANXA6 JAGN1 GLOD4 RBP2 SNX6 CD47 GSTO1 PDIA3 EDNRB COBL GANAB RAB21 LTN1 ACSL5 H2AC25 EIF3A AHCY MPRIP LAMA2 TNPO1 PALM2AKAP2 PKN2 CPT1A MTMR6 GNAS RAB35 CAPZB FREM2 ADK RFC1 CCT6A UBE4A ATP6V0A1 AIFM1 HK1 PON3 NDRG2 SLC33A1 KRT8 FERMT3 UQCRC1 CLCC1 DDB1 IGF2R SLK SLMAP HNRNPM FMO1 SF3B3 MUC4 PALLD PLCG2 SRP68 USO1 HACD3 MYL4 MECP2 MYH8 MYL1 LMF2 PHIP ACADL CYCS RDH11 NUP93 BPHL LAMB2 LUZP1 MYH4 NIPA1 SLC44A1 CHPT1 CAPG IVD RTN3 RREB1 SLC44A2 CAMP COPG1 ELOA BLMH THOC2 GGT1 DCAF8 PLCG1 ANO6 IMPA1 CBX3 TPM1 RACK1 ASAP2 LDB3 PPP2R1A CSRP3 PIMREG RAB1B TMOD1 KIF5B GNAQ ACTN2 ECH1 PPIG TBCD STT3B ANXA1 KIAA1217 TRIP12 TMX2 ARF1 LMNB1 ABCA9 SPCS2 ADRM1 DNM1L HCAR2 PEBP1 SRRM1 RRBP1 TPM3 HNRNPD POSTN MRS2 TRIM28 MOB1A GSTM1 MYH9 DPM1 SUN2 EPPK1 LAMC2 F13A1 HIP1 RPN2 FITM2 CSDE1 COPB1 PYGM PRDX6 UBA1 TPR NUP98 RAB7A PSMD2 DOCK2 DHX15 CNDP2 NME2 AGRN HADHB FBLN5 ATXN10 PON1 PCCA EIF2A ADNP ILK ZFP62 CLINT1 OTUB1 MAGI3 TKT EEA1 VIPR2 PCBP2 CKAP5 MGST1 ANO10 SPCS1 ALDH2 EEF1G AHCTF1 MOB1B AP3D1 CAP1 UBE3A VPS28 HK3 GNAI3 RAC2 CAV1 CUTA SCEL JCAD SUMO2 APOH RAI14 FMO3 ACTN4 ADH5 CPNE3 DDX17 CKAP4 LRBA CTCF SDHA CLIC1 NOMO1 INMT VDAC1 AP2B1 SYNE2 TNS3 MYO5A C1orf116 ABCF1 PLEC HNRNPL CAV2 OAT JPH2 EIF3L POLR2B TPPP3 MYO1D ABCD2 EFNB1 ACAD9 PI4KA ABCE1 RAB14 DHX29 RER1 ACSF2 DDAH1 PPP1R3A EEF2 RAB5C SPAG1 IPO7 PARK7 ABCA1 NIPBL NPC1 WNK1 SYPL1 TMX3 ARFGEF1 GAK DIP2B RAP1GDS1 SPNS1 PCBP1 RHOA YIPF6 MARK2 SLC30A9 PRG2 TGM1 DOCK4 DUS3L MYOF AP1B1 TLN2 GSTM2 TAOK3 MYO6 NCKAP1 AQP5 FUS SLC43A2 COPA SF3B1 SRRT CYB5A LBR KANK2 TAP1 CALR SNF8 PDE5A SKP1 FLNA REEP5 ECM1 TNNC2 LMAN2 TXNRD1 DHDH ACLY JAK1 SURF4 P4HB PCCB OCLN XDH NEFL DOCK7 PSMD3 LARP1 MTDH TRAM1 VCL TUT7 APOA1 RNPS1 PAFAH1B1 DDX46 ARFGEF2 ACACA VAPA RBBP6 EVA1B MYL11 FGD5 ABCD3 ITPR3 PLP2 GLYR1 OXSR1 CDK13 CD93 MBOAT7 ACSL4 G6PD PECAM1 ADPGK EIF3G CBR1
Column: 41586_2025_9987_MOESM3_ESM.xlsx-1b-Unnamed_56

Paper: PMC12935553 (part 2 of 2)
